Paper: PMC9277795
Source: Rummagene, which extracts columns of genes from supplementary tables. Genes are given as human symbols even where the study used another organism, and not in the table's order.

Column: 40364_2022_393_MOESM8_ESM.docx-0-Target_gene
Caption: for mRNAs and circRNAs. All the primers for RNAs are listed in Additional file **8**  Additional file 8: Table S1. Primers used for real-time PCR
Genes (18): ACTB, ALDH1A3, ARHGEF12, BNIP3L, CHST3, CLU, COL12A1, CYP24A1, EEIG2, MICAL3, MXD4, MYBL1, NDRG3, PTPRJ, SKIL, SRXN1, TNS3, UBL3
